Gene lists read by software from the paper's tables and supplementary files (Rummagene). Names were converted to human gene symbols, whatever the organism studied; row order is not kept.

Genes (815): ABCA7 ABCC9 ABHD17A ACP4 ACP5 ACTA1 ADAMTS13 ADAMTS15 ADAMTSL3 ADCY4 ADGRA2 ADGRB1 ADGRE3 ADGRG1 ADIRF ADM ADORA2A ADPRHL1 ADRA1A ADRA2A ADRA2B AGAP2 AGAP3 AIRE AJM1 ALDH1A3 ALOX12 ALPK3 ALX1 AMH AMIGO3 AMPD3 ANHX ANK1 ANKRD18A ANKRD24 ANKRD30BL ANKRD33B ANKRD54 ANKRD63 ANXA2 ANXA2R AP1G2 AP3B2 AQP12B AQP5 ARC ARHGAP8 ARHGAP9 ARHGEF10 ARPC1B ARSI ARSJ ATOH1 ATP9B AZU1 B3GNT9 B4GALNT2 BAG3 BAGE BAGE3 BAHCC1 BCL2L11 BCL6B BEAN1 BEGAIN BEST2 BHLHA9 BHMT BMP7 BMP8A BNC1 BOLL BRD9 C13orf42 C17orf107 C19orf33 C1GALT1C1L C1QL2 C1QL4 C1orf94 C5orf52 C6orf132 CAMKK1 CASP10 CAST CATSPERZ CAVIN3 CBX4 CCDC122 CCDC68 CCDC8 CCDC82 CCM2L CCNI2 CCNO CCNP CD14 CD151 CD177 CD300A CDH3 CDH7 CDHR5 CELF4 CERKL CFB CFD CFDP1 CFTR CGB7 CGB8 CHAT CHRD CHRNB1 CHRNB4 CHRNE CHTOP CIDEA CIMIP5 CKM CLASRP CLDN11 CLDN23 CLDN3 CLDN5 CLEC14A CLIC1 CMTM6 CNIH3 CNMD CNN2 CNPY1 CNR1 COBL COL12A1 COL18A1 COL24A1 COL6A3 COL7A1 COLEC11 COLEC12 CORO6 COX7A1 COXFA4L2 CPEB1 CPNE5 CPT1A CPT1C CPXM2 CRABP2 CRACR2B CRB3 CRIPTO CRYBA2 CRYBG1 CTDP1 CTDSP1 CTHRC1 CTSW CXCL12 CXCR4 CYP11A1 CYP1B1 CYP26B1 CYP26C1 CYP2D6 CYSRT1 DAO DBN1 DCHS2 DDN DIP2C DMPK DMRT1 DNAAF5 DNAJC22 DNAJC28 DNLZ DNMT3A DOCK8 DOK7 DRC9 DRD1 DSP DTX2 DUSP22 DUSP4 DUSP5 DYNC2I1 EBF3 EFS EGFLAM EGR3 ELOA2 EML2 ENC1 ENTPD2 EPHA10 EPHX3 EPS8L2 ESAM ESRRG ETV7 EVA1B EVX2 EYA1 EYA4 EZR F2RL3 FABP5 FAM163A FAM167A FAM217A FAM229A FAM50B FBXL8 FBXO41 FBXW9 FCAR FCER2 FCRL1 FEV FGF11 FGF12 FIS1 FLNC FLOT1 FLVCR2 FN3K FOXB2 FOXC2 FOXD3 FOXD4 FOXE1 FOXJ1 FRMD4A FRZB FSCN2 FSTL3 FZD10 FZD2 FZD7 GALNT3 GALNT6 GALNT9 GAREM2 GATA2 GCM2 GDNF GFI1 GGN GIP GIPR GJB2 GJB6 GLI2 GLTPD2 GMPPA GON4L GP5 GPER1 GPR17 GPR25 GPR32 GPR35 GPR37 GPR62 GPSM1 GRB7 GRHL2 GSC GSDMA GSE1 GSX2 GTF3C5 GUCY2D H1-0 H1-1 H2AC16 H2AJ H2BC13 H3C10 H3C6 H4C6 HAAO HCAR1 HCN1 HES3 HES5 HES7 HLX HMX1 HOXA1 HOXA5 HOXA6 HOXB1 HOXB3 HOXB4 HOXB5 HOXC5 HOXD3 HOXD4 HRAS HRK HS3ST3B1 HS3ST5 HSD11B2 HSD17B1 HSF4 HSF5 HSPA2 HSPB6 HTRA4 IER3 IFITM5 IFNL4 IGDCC4 IHH IL17REL IL36R INPP5F INSL3 INSRR INSYN2A IRF4 IRF9 IRX5 ITGB2 ITPR3 IZUMO1 KANK2 KAZALD1 KBTBD13 KCNA4 KCNA5 KCNA7 KCNB1 KCND2 KCNG3 KCNJ12 KCNMA1 KCNN1 KIR2DL1 KIR2DL3 KIR2DL4 KIR2DS4 KIR3DL1 KIR3DL2 KIR3DL3 KL KLF2 KLF4 KLHDC7B KLK1 KLK2 KLK3 KPRP KREMEN1 KRT19 KRTAP10-8 KYAT3 L1TD1 LACC1 LAIR1 LAIR2 LAMB1 LBX2 LCE5A LDLRAD4 LEF1 LFNG LHX6 LILRA1 LILRA2 LILRB1 LILRB2 LILRB4 LILRB5 LIMD2 LIMS2 LIN28A LKAAEAR1 LMTK1 LMX1A LOXL1 LPAR1 LRBA LRRC14B LRRC3B LRRC56 LSM8 LSR LTB4R LTBP2 LVRN LY75 LY75-CD302 LYPD8 MAB21L2 MAFK MAL MAMDC2 MAPK11 MATN4 MCF2L MCTS2 MDFI MED16 MEDAG MEGF8 MELTF MEOX1 MGA MISP MLNR MLXIPL MMEL1 MN1 MOB2 MOCOS MRPL36 MRPL43 MS4A12 MS4A14 MS4A3 MS4A7 MT1G MT1H MTA3 MYF6 MYO1F NACA2 NBEA NCAM2 NCR1 NDRG4 NELL1 NEUROD1 NEUROG1 NFATC1 NFATC2 NGEF NHP2 NIBAN3 NKX2-6 NKX6-2 NLRP11 NLRP13 NLRP2 NLRP4 NLRP5 NLRP7 NLRP8 NLRP9 NODAL NPEPL1 NPLOC4 NPM2 NR3C1 NR4A2 NR5A1 NRG1 NTF3 NTRK1 NTSR1 NUMBL NXNL1 NXNL2 OCEL1 ODAD1 OOSP2 OPRL1 OR1A2 OR1G1 OR1I1 OR1M1 OR2Z1 OR3A2 OR4D6 OR5M8 OR6B2 OR6K2 OR7A17 OR7G1 OR7G2 OR8H1 OR9G4 OR9G9 ORM2 OSBPL5 OTX1 OTX2 OXT OXTR PAK6 PARVB PAX3 PAX5 PAX6 PAX7 PAX8 PCBP3 PCDH8 PCDHA10 PCDHA12 PCDHA13 PCDHA3 PCDHA6 PCDHA7 PCDHA9 PCDHB16 PCDHB6 PCDHGA10 PCDHGA11 PCDHGA12 PCDHGA5 PCDHGA6 PCDHGA8 PCDHGB3 PCDHGB4 PCDHGB5 PCDHGB6 PCDHGC4 PCSK9 PDE4A PDGFA PDGFRA PDLIM4 PEAR1 PFN3 PGLYRP4 PHF19 PHOX2A PHOX2B PIEZO1 PIGZ PIP5KL1 PKDREJ PKP1 PLA2R1 PLAAT1 PLD6 PLEC PLEKHF1 PLEKHG5 PLIN2 PLK5 PLVAP PLXNB2 PNPLA2 POLR2E POM121L2 POTEH POU4F1 PPAN PPAN-P2RY11 PPP1R3G PRAP1 PRDM12 PRDM14 PRELID3B PRKCZ PROB1 PROCA1 PROP1 PRPH PRR15 PRR18 PRRX2 PRSS16 PRTN3 PSG11 PSG6 PSG7 PSG8 PSG9 PTGER1 PTGER4 PTPRN2 PTTG1IP PYDC1 RAB32 RAB34 RAB37 RABL6 RADIL RAPGEF1 RARG RASGEF1C RASIP1 RASL12 RASSF10 RBM20 RBM46 RBMXL1 RBPJL RCN1 REXO1 RFPL2 RFPL4A RFX4 RFX8 RGS12 RGS20 RIPK4 RIPPLY3 RNASE11 RNASE12 RNF135 RNF207 RNF212 RNF224 RNF225 ROBO3 RPL24 RPL35A RPL6 RPP25 RPS10 RPS10-NUDT3 RPS11 RPS15 RPS7 RRBP1 RTEL1 RTKN RTP5 RUNX3 RUSC1 S100A10 S100A13 S100A8 SACK1F SACK1G SACK1H SAMD11 SATB2 SBNO2 SCGB3A1 SCT SEMA4C SEPTIN10 SEPTIN9 SERPINB9 SFMBT2 SFRP1 SH2D4A SHH SHISA3 SHISA6 SHISA7 SHISA9 SHROOM1 SIAH1 SIGLEC10 SIGLEC11 SIGLEC12 SIGLEC16 SIGLEC5 SIGLEC6 SIX5 SKOR1 SLC13A5 SLC16A11 SLC16A3 SLC16A8 SLC18A3 SLC19A1 SLC25A10 SLC25A25 SLC26A5 SLC34A3 SLC35D3 SLC4A11 SLC4A8 SLC6A2 SLC6A4 SLC9A3 SLIT3 SNAPC2 SOCS3 SOWAHA SOWAHC SOX10 SOX14 SOX18 SOX30 SOX7 SP5 SP8 SP9 SPATA2 SPIRE1 SPMAP1 SPMIP6 SPOCK2 SPON2 SPRR2A SPTBN1 SRCIN1 SSH1 ST14 STAB1 STK3 STK32C STXBP2 SYCE1 SYNJ2 TACSTD2 TAFA4 TARS1 TAS1R3 TBC1D9B TBR1 TBX2 TBXT TCEA3 TCF7 TCF7L2 TERT TEX101 TFAP2A TFAP2C TGFBR3L TIGD3 TIGD5 TJP3 TLE5 TMC4 TMEM102 TMEM121B TMEM176A TMEM176B TMEM184A TMEM200B TMEM37 TNFRSF10D TNFSF14 TOR4A TP73 TRABD TRADD TRH TRIL TRIM58 TRIM72 TRIML2 TRIP13 TSACC TSPAN10 TSSK3 TTC12 TTC34 TTLL10 TUBA3C TUBB6 TUBGCP6 TWNK TXNRD1 UAP1L1 UBXN6 UCN UCP1 ULBP1 UPK1A UTS2R VGLL2 VMO1 VPS28 VPS37B VSIG2 VSTM1 VSX1 VWA1 WDR90 WFDC2 WNK4 WNT10A WNT10B WNT11 WNT2B WNT3 WNT5A WNT6 WWP2 WWTR1 XKR8 XPO7 ZACN ZAR1 ZC3H3 ZDHHC11 ZFAND2A ZFHX4 ZFP64 ZFYVE28 ZIC1 ZIC2 ZIC4 ZMYM5 ZNF14 ZNF276 ZNF572 ZNF595 ZNF614 ZNF710 ZNF716 ZNF718 ZNF728 ZNF735 ZNF77 ZNF844 ZPBP2 ZSCAN10
Column: vdae023_suppl_supplementary_table_s3.xlsx-Top_1000_Genes_By_JSD-DIPG-726

Genes (800): ABO ABR ACP4 ACRBP ACTB ADAM33 ADAMTS13 ADAMTS5 ADAMTSL3 ADGRA2 ADGRE3 ADM ADORA2A ADRA1A ADRA2A AGAP3 AGXT2 AJM1 ALDH3B2 ALOX12 ALOX12B ALPI ALX3 AMIGO3 AMPD3 ANAPC16 ANHX ANXA2 AOC3 APBB1 APOB APOBEC1 APOD AQP10 AQP8 ARC ARHGAP45 ARHGAP9 ARHGEF16 ARHGEF17 ARPC1B ARRDC1 ARSI ASCC1 ASIC4 ATAD3C ATG4D ATP2A3 ATP4A ATP8B3 AXIN2 AZGP1 B4GALNT2 BARX2 BCL2L11 BDNF BEST2 BGLAP BICDL2 BLK BOLL BTNL3 BTNL8 BTNL9 C17orf107 C17orf67 C19orf81 C1QL2 C1QL4 C2 C20orf202 C3 C5AR1 C5AR2 C6orf132 CAMSAP3 CAPZA3 CASP10 CATSPERZ CAVIN3 CBFA2T3 CCDC163 CCDC177 CCDC8 CCL3 CCT8L2 CD14 CD1E CD22 CD300LB CD300LF CD37 CD79A CDH12 CDH16 CDH3 CDHR5 CEACAM16 CEACAM21 CELF4 CES3 CES5A CFAP46 CFD CGB1 CGB5 CGB8 CHRNB1 CHRNE CIB3 CIDEA CIMAP1A CLASRP CLC CLDN11 CLDN23 CLDN5 CLEC14A CLIC3 CLPS CNIH3 CNR1 COL14A1 COL18A1 COL24A1 CORO6 COX7B2 CPEB1 CPNE7 CPNE8 CR2 CRB3 CREB3L3 CRIP1 CRIPTO CRP CSH1 CTAGE1 CTHRC1 CTSW CXCL12 CXCR4 CYBA CYP11A1 CYP11B1 CYP11B2 CYP26B1 CYP2B6 CYP2D6 CYSRT1 DCHS2 DCST1 DCST2 DDAH2 DGKE DLK1 DMKN DMRT1 DMRTA2 DMRTC2 DNAAF1 DNAJC28 DNAJC5G DNASE1L2 DNLZ DOCK8 DPEP2 DPEP3 DPPA3 DPRX DRD5 DSC3 DYNLRB1 EGR3 EIF3G EML2 ENC1 ENTHD1 ENTPD2 EOMES EPHX3 EPPIN EPPIN-WFDC6 EPPK1 EPS8L1 ERG ESRP1 ESRP2 ESRRG EVA1B EYA1 FABP5 FADS6 FAM163A FAM167A FAM209B FAM217B FAM50B FAM90A1 FCER2 FCGBP FCRL1 FCRL3 FERD3L FGF11 FGF12 FLNC FLT3 FOXD4 FOXG1 FOXI2 FOXI3 FOXJ1 FOXL1 FPR2 FSCN2 FSTL3 FUT4 FUT5 FUT6 FZD10 FZD2 GALNT9 GATA3 GCM2 GCNT2 GCNT7 GCSAML GDNF GFI1 GIP GJB2 GK2 GLI2 GMFG GNA15 GON4L GPR25 GPR32 GPR35 GPSM1 GRB7 GRHL2 GSDMA GSE1 GSX2 GTSF1 GUCY2D H1-1 H2AC1 H2AC16 H2BC1 H2BC10 H2BC13 H3C10 H3C6 H4C6 HAMP HAND2 HAS1 HBE1 HBG1 HCAR1 HES3 HIPK4 HLA-DMB HLA-DQA2 HLA-DRA HNF4G HOOK1 HOXA1 HOXA6 HOXA7 HOXB1 HOXB3 HOXB4 HOXB6 HOXD3 HOXD4 HRAS HS3ST3B1 HSPA2 HSPB6 HTRA4 ICAM3 IER3 IFNL4 IGF2BP1 IGFL1 IGSF23 IL12RB1 IL31 IL32 IL4I1 INSL3 INSL4 IQCF5 IQSEC3 IRF4 ISG15 ITGA2B ITGAX ITGB2 ITPKA ITPRID1 KASH5 KAZALD1 KCNA7 KCND2 KCNG3 KCNJ15 KCNJ3 KCNK16 KDM2A KIR2DL3 KIR2DL4 KIR3DL1 KIR3DL2 KL KLC3 KLF14 KLF2 KLF4 KLHL12 KLHL35 KLK1 KLK11 KLK15 KLK3 KLK5 KLK9 KNDC1 KPNA7 KREMEN1 KRT12 KRT14 KRT16 KRT17 KRT23 KRT25 KRT27 KRT7 KRT9 KRTAP1-5 KRTAP10-1 KRTAP10-4 KRTAP10-8 KRTAP12-1 KRTAP12-3 KRTAP12-4 KRTAP17-1 KRTAP19-5 KRTAP2-1 KRTAP4-5 KRTAP4-6 KRTAP4-7 KRTAP4-8 KRTAP6-2 KRTDAP KYAT3 L1TD1 LAIR1 LAIR2 LAMB1 LBX1 LEUTX LHX2 LHX6 LHX9 LILRA1 LILRA2 LILRA3 LILRA4 LILRA5 LILRA6 LILRB1 LILRB2 LILRB3 LILRB4 LILRB5 LMTK1 LMX1A LPAR5 LRAT LRBA LRRC14B LRRC34 LRRC3C LRRC56 LSR LTB4R LTBP2 LTBP4 LTBR LVRN LYPD4 LYZL6 MAB21L2 MAG MAL MATN4 MCF2L MDFI MEFV MEIOB MEOX2 METTL24 MFSD6L MIB2 MICALL2 MISP MLNR MLXIPL MMACHC MMP23B MMP26 MN1 MOV10L1 MROH2B MS4A14 MS4A15 MS4A3 MS4A7 MTA3 MTUS2 MYADML2 MYH1 MYO15B MYO1F MYRIP MYT1 NAA11 NACA2 NAGPA NAPSA NAT8 NBEA NIBAN3 NKAIN2 NKPD1 NKX6-2 NLRP11 NLRP12 NLRP2 NLRP3 NLRP4 NLRP7 NNAT NODAL NPC1L1 NPHS1 NPM2 NR2E1 NR2F6 NR4A2 NR5A1 NRG4 NRTN NSD1 NXNL1 NXPE2 OBP2B OLIG3 OOSP2 OPLAH OR10G2 OR10G3 OR10P1 OR13C8 OR1G1 OR1I1 OR1M1 OR2T11 OR2T8 OR2V2 OR2Y1 OR3A2 OR51E1 OR51I2 OR52E8 OR56A3 OR5AC2 OR5M8 OR6K2 OR6K3 OR7C2 OR7G2 OR8B4 OR8H1 OR9A4 OR9G4 OSR2 OTP OTX1 OTX2 OVOL1 OXCT2 OXTR PARP15 PARVB PAX5 PAX6 PAX8 PCBP3 PCDHA10 PCDHA12 PCDHA13 PCDHA3 PCDHA4 PCDHA5 PCDHA6 PCDHA7 PCDHA8 PCDHA9 PCDHB16 PCDHB6 PCDHGA10 PCDHGA11 PCDHGA12 PCDHGA2 PCDHGA5 PCDHGA6 PCDHGA7 PCDHGA8 PCDHGA9 PCDHGB1 PCDHGB2 PCDHGB3 PCDHGB4 PCDHGB5 PCDHGB6 PCDHGB7 PCDHGC4 PCSK4 PDE4C PDE6B PDGFA PDGFB PDGFRB PDLIM4 PDPN PERM1 PGK2 PGLYRP4 PHF19 PHOX2A PHOX2B PIGR PIK3R5 PIWIL4 PKD1L3 PKP3 PLCZ1 PLD6 PLEKHA7 PLEKHG4B PLIN4 PLK5 PLVAP PNPLA2 POLR2E POM121L2 POTEF PPBP PPP1R14D PPP1R3G PPP2R2A PPP2R2C PRAME PRAP1 PRDM13 PRDM16 PRDM6 PRKAR1B PRLR PROB1 PROCA1 PROP1 PRPF18 PRPH PRR15 PRR18 PRR23C PRRX2 PRSS1 PRSS16 PRSS22 PRTN3 PSAPL1 PSD PSG1 PSG11 PSG3 PSG4 PSG5 PSG6 PSG7 PSG8 PSG9 PTGER4 PTK6 PTX4 RAB34 RABL6 RAD51C RARG RARRES2 RASGEF1C RASIP1 RBFOX1 RBFOX3 RBM46 RBMXL1 RBPJL RCAN3 RCN1 REC114 RELB REXO1 RFPL4A RFX4 RGS12 RGS14 RIPK4 RIPPLY3 RNASE1 RNASE11 RNASE12 RNF17 RNF207 RNF222 RNF223 RNF224 RNF44 RPGRIP1 RRBP1 RSPH9 RTKN RUSC1 RXFP3 S100A8 S100A9 S1PR4 SACK1F SACK1H SATB2 SCART1 SCGB1D1 SCGB3A1 SCNN1A SCT SEC14L4 SEMA4C SEMA6B SEPTIN9 SERPINB9 SH3RF2 SHANK1 SHISA7 SHTN1 SIGIRR SIGLEC10 SIGLEC11 SIGLEC12 SIGLEC14 SIGLEC16 SIGLEC6 SIGLEC7 SIGLEC8 SIGLEC9 SIX6 SKOR1 SLC13A5 SLC16A11 SLC16A3 SLC16A8 SLC18A3 SLC19A1 SLC22A31 SLC25A25 SLC26A5 SLC2A14 SLC30A3 SLC34A1 SLC34A3 SLC35D3 SLC35G3 SLC38A10 SLC4A8 SLC6A13 SLC6A16 SLC6A2 SLC7A8 SLC9A3 SLCO4A1 SNAI1 SOWAHA SOX10 SP100 SPDYE4 SPINT2 SPMAP1 SPMIP6 SPON2 SPRR2A SPTBN1 SRMS SSTR4 STX3 STXBP2 SULT1A1 SULT2A1 SYCE1 SYCE3 SYTL1 TAC1 TACSTD2 TAFA4 TAGLN2 TARM1 TAS1R3 TBR1 TBX20 TBXT TCEA3 TCF7 TCP10L TDRD10 TDRD9 TEAD2 TENM3 TESMIN TESPA1 TEX101 TEX14 TFAP2A TFCP2 TGFBR3L THSD7B TJP3 TLE2 TLE5 TM4SF19 TMC4 TMEM150B TMEM176A TMEM176B TMEM184A TMEM204 TMEM45B TNF TNFRSF17 TNFRSF6B TNFSF14 TOR4A TP73 TPSG1 TRH TRIM5 TRIM63 TRPC7 TRPM2 TRPV5 TRPV6 TTLL6 TXNRD1 UAP1L1 UCN UPK1A USHBP1 USP6 UTS2R VAV1 VAX1 VHLL VPREB1 VPS37B VSTM1 WDR90 WDR97 WNK4 WNT11 WNT2B WNT3 WNT5A WRAP73 WWTR1 ZAN ZAR1 ZDHHC11 ZFP42 ZFP64 ZG16B ZIC4 ZNF445 ZNF560 ZP2 ZPBP2 ZSCAN10 ZSCAN5B
Column: vdae023_suppl_supplementary_table_s3.xlsx-Top_1000_Genes_By_JSD-DIPG-727

Genes (803): ABCA7 ABCB9 ABHD17A ABLIM1 ABO ABR ACADM ACTR3C ADAM2 ADAMTS13 ADGRA1 ADGRB1 ADGRG1 ADH1C ADIRF ADM ADM5 ADORA2A ADPRHL1 ADRA1A ADRA2A ADSS1 AGAP2 AGAP3 AGXT2 AJM1 AJUBA ALDH1A2 ALOX12 ANK1 ANKRD33B ANKRD6 ANKRD9 ANXA2 ANXA2R AP2A2 AP3B2 APOBEC1 APOD AQP1 ARC ARHGAP25 ARHGEF28 ARPC1B ARSI ASAP1 ASIC4 ATOH1 AXIN2 B3GNT9 BARHL1 BARHL2 BCL11A BCR BEAN1 BEGAIN BEST2 BGLAP BMP8A BNIP1 BOC BSG BTNL3 C14orf180 C17orf107 C1QL4 C6 CA5A CACNA1E CACNA1H CALN1 CAMKK1 CASKIN2 CASP10 CASP8 CATSPERZ CAVIN3 CCDC8 CCDC85C CCDC88C CCNO CCT8L2 CD151 CD1E CD248 CD37 CDH12 CDH3 CDKN2A CEBPA CELF4 CFD CGB3 CHODL CHRD CHRNB4 CHTOP CIDEA CIRBP CKLF CKLF-CMTM1 CLASRP CLDN23 CLDN5 CLEC4C CNMD COL18A1 COL20A1 COL24A1 COL9A3 COLEC11 COPG1 CORO6 COXFA4L2 CPNE7 CPT1A CPT1C CRACDL CRACR2B CRHR1 CRIP2 CRISP1 CRK CRMP1 CRTC1 CSDC2 CSPG5 CTBP1 CTBP2 CTDSP1 CTNND2 CXCL12 CXCR4 CYBA CYGB CYP26B1 CYP26C1 CYP2D6 CYP2E1 CYP4B1 DAZAP2 DBX1 DCHS2 DEFB131A DES DGCR6 DLK1 DLX1 DMPK DMRT1 DMRTA2 DMTN DNAAF5 DNAJC22 DNAJC8 DNASE1L2 DNLZ DNMT3A DOC2A DOCK9 DOK7 DPPA2 DPPA3 DPRX DPYSL4 DRD4 DRD5 DSC3 DTNA DUSP10 DUSP2 DUSP22 DYNC2I2 DYNLRB1 EBF2 EBF3 EDN2 EEF1D EGR1 EGR3 EHD1 EIF4E1B ELAVL2 EMCN EML2 EMX1 EMX2 ENC1 ENDOV ENTPD2 EPB41L4B EPHX3 EPN2 EPS15L1 EPS8L2 ERF ESR1 ESRP2 ESRRG EVA1B EVX2 EXD3 EYA1 EZR FABP5 FAM163A FAM181A FAM217B FAM90A1 FBLN1 FBRS FBXL16 FCRL1 FCRL2 FCRL3 FERD3L FEZF1 FEZF2 FGFR2 FLG FLI1 FLNC FLOT1 FOXB2 FOXC1 FOXD3 FOXD4 FOXD4L1 FOXG1 FOXJ1 FOXL1 FOXP4 FRAT1 FRMD4A FSCB FSTL3 FSTL4 FTMT FZD1 FZD10 FZD2 FZD5 GAD1 GAD2 GADD45G GALNT6 GALR3 GAS6 GATA2 GATA3 GBX2 GC GCGR GCSAML GDNF GFI1 GFRA2 GGN GLI2 GLI3 GON4L GPER1 GPR25 GPR32 GPR37L1 GPRC5B GPRC5C GRB7 GRHL2 GRM4 GSC GSDMD GSE1 GSN H1-1 H2AC16 H3C6 HAAO HAND2 HBE1 HBG2 HERC5 HES3 HES4 HES5 HIC1 HLX HMGA1 HMX3 HNF1B HNRNPM HOXA1 HOXA11 HOXA3 HOXA4 HOXA5 HOXB1 HOXB3 HOXB4 HOXC4 HOXD1 HOXD13 HOXD4 HOXD8 HOXD9 HPDL HPN HRAS HS3ST4 HSD11B2 HSF4 HSPA12A HSPA8 HTRA4 IER3 IFNGR2 IFNL4 IGDCC4 IGF2BP1 IGFBPL1 IGSF23 INF2 INPP5A IRX2 IRX3 IRX6 ISLR ITGB2 JAG2 KAZALD1 KCNA3 KCNA5 KCNC4 KCND2 KCNG3 KCNH3 KCNIP1 KCNIP2 KCNJ12 KCNK10 KCNN1 KCTD1 KCTD15 KIAA1614 KIF2B KIFC3 KIR3DL1 KIR3DL2 KIRREL1 KLF2 KLHDC3 KLHL12 KLK1 KLK3 KREMEN1 KRT7 KRTAP12-4 KRTAP19-5 KRTAP6-2 KYAT3 LAIR1 LAMTOR4 LARGE2 LCE5A LDLRAD4 LEF1 LHX1 LHX6 LHX8 LHX9 LILRA1 LILRA2 LILRB1 LILRB4 LILRB5 LIMD2 LKAAEAR1 LMTK1 LMX1A LRBA LRIG1 LRRC61 LRRFIP1 LSP1 LTBP4 LVRN LY6G5C MAB21L2 MAFB MAFG MAL MAPK11 MATN3 MBP MCAM MCF2L MDFI MED16 MEGF10 MEOX2 METTL24 MFAP2 MFAP4 MIB2 MLC1 MLNR MMP26 MN1 MPPED1 MROH2B MRPL48 MS4A12 MS4A13 MS4A14 MS4A3 MS4A7 MSR1 MT1A MT1G MT1H MT1M MTA3 MTSS2 MTUS2 MYBBP1A MYT1 NANOG NANOGNB NBEA NCOR2 NCR1 NEUROG1 NFAM1 NFATC1 NFATC4 NIBAN2 NKX1-2 NKX2-2 NKX2-4 NKX2-5 NKX6-1 NKX6-2 NLRP2 NLRP3 NLRP4 NLRP7 NODAL NOL4L NOTCH1 NR2E1 NR3C1 NR4A1 NR4A2 NR5A1 NR5A2 NRN1 NRXN3 NSD1 NSMF NTN3 NUMBL NXNL2 OBP2B ODAD1 OLIG2 OOSP2 OPRL1 OR11L1 OR13C5 OR13C8 OR1G1 OR2C3 OR2G6 OR2M2 OR2T11 OR2T8 OR4D6 OR4D9 OR51B2 OR51B4 OR51E1 OR51I2 OR56A3 OR5AC2 OR5M1 OR5M11 OR6C6 OR6K2 OR7G2 OR8H1 OR9A4 ORM2 OSBPL2 OSBPL5 OSR1 OSR2 OTP OTX1 OTX2 OXT OXTR PANK4 PAQR4 PAX5 PAX6 PAX7 PAX8 PCBP3 PCDHA10 PCDHGC5 PDE9A PDGFA PDGFB PDGFRB PDLIM4 PDPN PEAR1 PEPD PGK2 PHF19 PHOX2A PHOX2B PIGZ PIP5KL1 PITX1 PIWIL1 PLA2G6 PLAT PLCH2 PLD6 PLEKHA2 PLEKHA7 PLEKHF1 PLEKHG5 PLIN2 PLK5 PMP22 PNPLA2 PNPLA7 PODN PODXL POLR2E POTEF POU4F2 POU6F2 PPP1R12C PPP1R3D PPP1R3G PPP3R2 PRAP1 PRDM14 PRDM16 PRDM6 PRDM8 PRDM9 PRIMA1 PRKAR1B PRLR PRMT1 PRMT2IP PROCA1 PROX1 PRPH PRR15 PRR18 PRR21 PRR5 PRRX2 PRTN3 PSD PSG1 PSG3 PSG4 PSG5 PSG8 PSG9 PTER PTPRE PTTG1IP QRFP RAB26 RAB34 RAB43 RABL6 RAD51C RADIL RAPGEF1 RARRES2 RASD2 RASGEF1C RASIP1 RASSF10 RBFOX3 RBM38 RBMXL1 RCN1 REXO1 RFLNA RFPL4A RFX4 RGMA RGS12 RGS14 RGS20 RGS3 RHBDL1 RHOD RHPN1 RIPK4 RNF166 RNF180 RNF224 RPL23A RPN2 RPP25 RPS9 RTKN RTP5 RUNX1 RUNX2 RUNX3 RUSC1 S100A10 S100A13 S100A16 S100B S1PR4 SACK1B SACK1F SAMD11 SBNO2 SCUBE3 SDK1 SEMA4C SEPTIN10 SEPTIN9 SERPINB3 SERPINB9 SH3BP4 SHISA3 SHISA7 SHISA9 SHOX2 SHROOM1 SHTN1 SIGLEC12 SIGLEC16 SIM1 SIM2 SIX1 SIX5 SIX6 SKOR2 SLC16A11 SLC16A8 SLC19A1 SLC1A5 SLC25A10 SLC25A16 SLC2A4RG SLC34A1 SLC34A3 SLC35G3 SLC4A8 SLC67A1 SLFN12 SLIT1 SMAD7 SMG6 SMTNL2 SNAI1 SNAPC2 SNCB SNED1 SOWAHA SOWAHC SOX10 SOX17 SP8 SP9 SPIRE1 SPMIP6 SPON2 SPRED3 SPRR2A SPRR4 SRCIN1 SREBF1 SRL SSH1 SSUH2 ST3GAL4 STATH STK3 SYCE1 SYNGR3 SYT17 TACC2 TACSTD2 TAGLN2 TAL1 TAS1R3 TBC1D16 TBC1D9B TBL3 TBR1 TBX15 TBX2 TBX20 TBX3 TCF15 TCF7 TCF7L1 TENM3 TENT5B TERT TET1 TEX101 TFAP2C TGFBR3L THBS4 TIGD3 TIGD5 TLX3 TM4SF19 TMEM121B TMEM176A TMEM176B TMEM184A TMEM200B TMEM200C TMEM204 TMEM215 TMEM37 TMTC4 TNFSF14 TOLLIP TOR4A TOX2 TPSAB1 TRADD TRAT1 TRIB1 TRIL TRIM22 TRIM34 TRIM5 TRIM58 TRIM6 TRIML1 TRIML2 TRPM2 TRPV5 TSPAN18 TTC34 TTYH2 TUBA3C TUBGCP6 TWIST1 UAP1L1 UBB UBC UCP2 UGT3A1 ULBP1 UNCX UTS2R VARS2 VAV2 VGLL4 VPS37B VSTM2L VSX1 WDR97 WFDC2 WFIKKN1 WFIKKN2 WNK2 WNK4 WNT10A WNT11 WNT5A WNT5B WNT7B WRNIP1 WT1 WWTR1 XPO7 XXYLT1 ZAR1 ZBTB18 ZBTB42 ZFAND2A ZFHX3 ZFPM1 ZFYVE28 ZIC1 ZIC2 ZIC4 ZIC5 ZNF276 ZNF445 ZNF735
Column: vdae023_suppl_supplementary_table_s3.xlsx-Top_1000_Genes_By_JSD-DIPG-728

Genes (777): ABCC9 ABHD17A ACP4 ACTA1 ADAM2 ADAM33 ADAMTS13 ADAMTS5 ADH1C ADIRF ADM ADORA2A AGAP3 AGXT2 AJM1 AKR1C4 ALDH1A3 ALOX12 ALPK3 AMN ANHX ANK1 ANKRD24 ANKRD30A ANKRD33B ANKRD54 ANKRD63 ANP32D ANXA2 ANXA2R APBB1IP APOBEC1 ARC ARHGAP9 ARPC1B ARSI ASCC1 ASIC4 ASS1 ATP2A1 ATP2C2 ATP9B AXIN2 B3GNT9 BAG3 BAGE BAGE3 BAIAP3 BEAN1 BEST2 BHLHA9 BMP7 BOLL BRD9 BSG C17orf107 C1QL4 C6 C9orf57 CABS1 CAMKK1 CAPZA3 CASP10 CATSPERZ CAVIN3 CBLIF CBX4 CC2D1B CCDC122 CCDC177 CCDC185 CCDC8 CCDC82 CCNI2 CCNY CCT8L2 CD1B CD1E CD248 CDH12 CDH3 CEACAM18 CEBPA CELF4 CEP104 CFB CFD CGB7 CGB8 CHODL CHRD CHRNB1 CHTOP CIB3 CIDEA CLASRP CLDN10 CLDN11 CLDN23 CLDN5 CLDN7 CLDN8 CLDN9 CLEC14A CLEC4C CLEC5A CLUL1 CMTM6 CNMD CNN2 COL24A1 COLEC11 CORO6 COX7B2 COXFA4L2 CPNE5 CPNE7 CPNE8 CPT1A CPT1C CRACR2B CRB3 CRIP1 CRIPTO CRISP1 CRP CRTC1 CRYBA2 CTDP1 CTDSP1 CTSZ CXCL12 CXCR4 CXXC5 CYBA CYP26B1 CYP26C1 CYP2D6 CYP4B1 DAXX DDN DEFB131A DES DFFB DLK1 DNAJC22 DNASE1L2 DNLZ DNMT3A DOK7 DPPA2 DPPA3 DPYSL4 DRC9 DRD4 DUSP22 DYNC2I1 DYNLRB1 E4F1 EDDM3B EFS EML2 ENC1 ENTPD2 EPHA10 EPHB4 EPHX3 EPS8L2 ESAM ESR1 ESRP2 ESRRG ETV1 EVA1B EVX1 FABP5 FAM163A FAM167A FAM209A FAM209B FAM217B FBLN7 FBXL16 FCER2 FCRL1 FCRL2 FCRL3 FGF12 FIRRM FIS1 FLNC FLOT1 FOLH1 FOXB1 FOXC2 FOXD4 FOXD4L1 FOXJ1 FOXL1 FOXR1 FRAT1 FRMD4A FSCB FZD10 FZD2 GABRA6 GAL GALNT3 GALNT6 GALNT9 GALR3 GARIN4 GBX2 GC GCNT2 GCSAML GDNF GFRA2 GGN GIP GJB6 GLI2 GMPPA GON4L GP5 GPR157 GPR17 GPR25 GPR32 GPR62 GRHL2 GSE1 GSX2 GTF3A GTF3C5 GUCY2D H1-1 H2AC14 H2AC15 H2AC16 H2AJ H2BC10 H2BC13 H2BC14 H2BC15 H2BC18 H3C10 H3C6 H4C6 HAAO HBE1 HBG1 HBG2 HCN1 HES3 HIC1 HLX HMX1 HOXA1 HOXA6 HOXB1 HOXB3 HOXB5 HOXD1 HOXD3 HRAS HSD17B1 HSF4 HSPA2 HSPB6 HTN3 HTRA4 IER3 IFNL4 IL17REL IL36B INPP5J INSRR IQSEC1 ITGB2 ITPKA ITPRID1 IZUMO3 JUP KAZALD1 KCNA5 KCNA7 KCND2 KCNG3 KCNIP2 KCNJ12 KCNJ3 KDM2A KEL KIAA1614 KIF4B KIR2DL3 KIR2DL4 KIR2DS4 KIR3DL1 KIR3DL2 KIR3DL3 KL KLF11 KLF4 KLHDC7B KLK1 KLK3 KLK9 KPNA7 KREMEN1 KRT19 KRT7 KRTAP11-1 KRTAP13-1 KRTAP13-4 KRTAP19-3 KRTAP19-5 KRTAP19-6 KRTAP20-3 KRTAP20-4 KRTAP24-1 KRTAP26-1 KRTAP6-2 KRTAP8-1 KYAT3 L3MBTL1 LACC1 LAIR1 LAIR2 LAMB1 LARGE2 LBX2 LILRA1 LILRA2 LILRB1 LILRB2 LILRB4 LIMD2 LIMS2 LIN28A LKAAEAR1 LMF1 LRBA LRRC14B LRRC56 LRRTM1 LTBP2 LTBP4 LTK LVRN LYPD8 MAB21L2 MAL MAMDC2 MAPK11 MAPK15 MATN4 MBP MCF2L MDFI MEFV MEGF8 METTL24 MISP MLNR MMP26 MN1 MOCOS MORC1 MOV10L1 MROH2B MRPL43 MS4A12 MS4A14 MS4A15 MS4A3 MS4A4A MS4A6A MS4A7 MT1G MT1H MTA3 MTMR9 MTSS2 MTUS2 MYF6 MYH1 MYO1F MYOCD MYT1 NACA2 NAGPA NAPSA NBEA NCR1 NEDD4L NEUROG1 NFATC1 NGB NGEF NHLH2 NKX6-2 NLRP11 NLRP13 NLRP2 NLRP3 NLRP4 NLRP5 NLRP7 NLRP8 NLRP9 NODAL NOL11 NOSIP NPEPL1 NPFFR2 NPM2 NR3C1 NR4A2 NSD1 NTRK1 NXNL1 NXNL2 NXPE2 OLIG2 OOSP2 OR10A3 OR10G2 OR10G3 OR11L1 OR13C5 OR13C8 OR1A2 OR1C1 OR1G1 OR1M1 OR2A12 OR2A5 OR2AE1 OR2C3 OR2G2 OR2G3 OR2G6 OR2L13 OR2M2 OR2T10 OR2T11 OR2T8 OR2W3 OR2Z1 OR3A2 OR3A3 OR4D10 OR4D11 OR4D6 OR4D9 OR51B2 OR51B4 OR51B5 OR51D1 OR51E1 OR51F1 OR51I2 OR51M1 OR52B2 OR52B4 OR52E8 OR52I2 OR56A3 OR56A4 OR5AC2 OR5AP2 OR5D18 OR5M1 OR5M10 OR5M11 OR5M8 OR6B2 OR6C6 OR6C75 OR6F1 OR6K2 OR6K3 OR6K6 OR6N1 OR6V1 OR7D2 OR7G1 OR7G2 OR8H1 OR8K3 OR8U8 OR9A2 OR9A4 OR9G4 OR9G9 OTX1 OXCT2 OXTR PAPLN PAQR4 PARVB PAX6 PAX8 PCDHA10 PCDHA12 PCDHA13 PCDHA7 PCDHB3 PCDHB4 PCDHGA10 PCDHGA11 PCDHGA12 PCDHGB5 PCDHGB6 PCSK4 PCSK9 PDGFA PDPN PEPD PFN3 PGK2 PGR PHF19 PHOX2A PIGZ PIP5KL1 PLA2G6 PLA2R1 PLCZ1 PLEKHA2 PLEKHA7 PLEKHG5 PLIN2 PLIN4 PNMA8B PNPLA2 POLR2E POM121L12 POTEC POTEF PPP1R3D PPP1R3G PPP2R2A PRAME PRAP1 PRDM12 PRDM9 PRKCZ PRLR PROCA1 PRPH PRR15 PRR18 PRR23C PRRX1 PRRX2 PRSS1 PSD PSG1 PSG11 PSG2 PSG3 PSG4 PSG5 PSG6 PSG7 PSG8 PSG9 PSMG3 PTPRN2 PTTG1IP PYHIN1 RAB34 RAMP1 RARRES2 RASEF RBM46 RBMXL1 RCAN3 RCN1 RECQL5 RELB REXO1 RFPL2 RFPL4A RFPL4AL1 RFX4 RGPD8 RGS20 RILP RIN1 RIPPLY3 RNASE11 RNASE12 RNASE3 RNF207 RNF224 ROBO3 RPL23A RPL35A RPP25 RPS7 RPS9 RTKN RUSC1 S100A10 S100A13 S100A7A S1PR4 SACK1F SAMD11 SCGB3A1 SECTM1 SEPTIN9 SERPINB3 SERPINB4 SERPINB7 SERPINB9 SFRP2 SGK1 SHISA3 SHISA7 SHTN1 SIGLEC11 SIGLEC12 SIGLEC14 SIGLEC6 SIRT2 SIX5 SKOR1 SLC13A5 SLC15A3 SLC16A11 SLC16A3 SLC16A8 SLC22A24 SLC25A10 SLC25A16 SLC25A25 SLC35D3 SLC35G3 SLC4A8 SLC6A4 SLC9A3 SLCO1A2 SLCO1B3 SLFN12 SNAPC2 SNED1 SNRNP35 SOFU1 SORBS3 SOWAHA SOX10 SOX18 SOX30 SP140L SPATA31D1 SPATA6 SPIRE1 SPMIP6 SPON2 SPRR2A SPTBN1 SRCIN1 SRD5A2 SSH1 STATH STXBP2 SYNGR3 SYT10 TACSTD2 TAF1L TAF8 TAFA4 TAS1R3 TBL3 TBXT TCEA3 TCF7 TCHH TDRD9 TESMIN TEX101 TFAP2E TGFB3 TGFBR3L THSD7B TIGD3 TJP3 TMC4 TMEM121B TMEM176A TMEM176B TMEM200B TMEM204 TMEM37 TMPRSS11A TMPRSS15 TNFSF14 TOR4A TOX2 TPK1 TPTE TRABD TRAT1 TRH TRIM22 TRIM34 TRIM43 TRIM43B TRIM5 TRIM58 TRIM6 TRIM72 TRIML1 TRIML2 TRIP13 TRPC7 TRPV5 TRPV6 TTC34 TTLL10 TUBA3C TUBGCP6 TWNK TXNRD1 UAP1L1 UBC UBQLNL UCN UCN3 UGT1A6 UGT3A1 UPK1A UPP1 VAV1 VGLL2 VMO1 VPS37B VSIG2 VSTM1 VSX1 WDR90 WDR97 WFIKKN1 WFIKKN2 WHRN WIPI2 WNK4 WNT10A WNT10B WNT2B WNT3 WNT5A WNT7B WWTR1 XKR8 YBX2 ZC3H3 ZFHX4 ZFP64 ZIC1 ZMYM5 ZNF256 ZNF257 ZNF276 ZNF292 ZNF586 ZNF595 ZNF716 ZNF718 ZNF735 ZPBP2 ZSCAN10
Column: vdae023_suppl_supplementary_table_s3.xlsx-Top_1000_Genes_By_JSD-DIPG-729

Genes (799): ABCA7 ABHD17A ABLIM1 ACP4 ACRBP ACTA1 ADAMTS13 ADCYAP1 ADGRB1 ADGRG1 ADH5 ADM ADPRHL1 ADRA1A ADRA2A AFAP1L2 AGAP3 AJM1 ALDH1A2 ALPK3 ALX1 ALX3 ALX4 AMIGO3 ANAPC16 ANK1 ANKRD24 ANKRD33B ANKRD54 ANTKMT AP1G2 AP3B2 APOD AQP12B ARC ARHGAP29 ARHGAP45 ARHGAP9 ARHGEF10 ARPC1B ARSI ASB16 ASB6 ASCC1 ASIC4 ATAD3A ATAD3C ATG16L2 ATOH1 ATP4A ATP8B3 ATP9B AXIN2 AZGP1 AZU1 B3GNT9 B4GALNT2 B4GALT7 BARHL1 BARHL2 BARX2 BCL2L11 BEGAIN BEST2 BHLHA9 BHMT BIRC5 BLK BMP4 BNC1 BNC2 BRD9 C17orf107 C1QL4 C21orf58 C5AR1 CAMSAP3 CAPN12 CATSPERQ CATSPERZ CBFA2T3 CCDC144A CCDC183 CCDC8 CCNI2 CCNO CCT8L2 CD14 CD22 CD37 CDC50B CDH12 CDX1 CDX2 CEACAM21 CEACAM4 CELF4 CELF5 CES3 CFB CFD CFDP1 CGAS CGB5 CGB8 CHRNE CHTOP CIB3 CIDEA CLASRP CLCN7 CLDN11 CLDN23 CLDN3 CLDN5 CLDN7 CLIC1 CLMP COL18A1 COL20A1 COLEC11 COPB2 CORO6 COX6B2 COXFA4L2 CPNE7 CPT1A CPTP CRB3 CREB3L3 CREM CRIPTO CRK CRYBG1 CTHRC1 CTSW CXCR4 CYB561 CYBA CYP11A1 CYP1B1 CYP2B6 CYP2D6 CYSRT1 DBX1 DDX27 DHPS DIP2C DLK1 DLX1 DLX5 DLX6 DMKN DMRT1 DMRTA2 DMRTC2 DNAJA4 DNAJC28 DNASE1L2 DNLZ DPEP2 DPEP3 DPM3 DPRX DPYSL4 DRD5 DSP DTX2 DTYMK DVL1 DYNLRB1 E2F6 EBF2 EBF3 EGR3 EIF3G ELANE ELL3 EMC1 EMC10 EML2 EMX1 EMX2 ENTPD2 EOMES EPHX3 ERG ERICH4 ERVV-2 ESR1 ESRP1 ESRRG ETV7 EVA1B EVX2 EXOC8 EYA4 F2RL3 FABP5 FBXL16 FCER2 FERD3L FEZF1 FEZF2 FFAR1 FFAR2 FIS1 FLI1 FLNC FLT1 FN3K FOXA2 FOXB1 FOXB2 FOXC1 FOXC2 FOXD3 FOXE1 FOXG1 FOXI2 FOXI3 FOXQ1 FPR2 FRMD4A FSCN2 FSTL3 FUT5 FUT6 FZD10 FZD2 FZD7 GAD1 GAD2 GALNT9 GALR3 GARIN5A GATA3 GATA4 GATA6 GCM2 GDF6 GFI1 GFRA2 GGN GIP GIPC3 GJB2 GJC1 GLI2 GLOD4 GMPPA GON4L GP5 GPR17 GPR25 GPR32 GPSM1 GRB7 GREM1 GRHL2 GRSF1 GSC GSDMA GSE1 GSPT1 GSTM1 GSX2 GTF3C5 H1-1 H3C6 HAAO HAND1 HAND2 HAUS6 HCAR1 HES3 HLX HMX2 HMX3 HNF1B HOOK1 HOXA1 HOXA10 HOXA7 HOXA9 HOXB1 HOXB3 HOXB4 HOXB5 HOXB6 HOXB7 HOXB8 HOXC10 HOXD1 HOXD10 HOXD12 HOXD13 HOXD3 HOXD4 HOXD9 HPSE2 HRAS HS3ST3B1 HSD17B1 HSF4 HSPA2 HTR1B HTRA4 IAH1 IDH3B IER3 IFNL4 IGF2BP1 IGFALS IL17REL IL31 IL32 INPP5A INTS11 IRF7 ISG15 ISL2 ITGB2 IZUMO4 KASH5 KAZALD1 KBTBD12 KBTBD13 KCNA5 KCNA7 KCNC1 KCND2 KIF25 KIR2DL4 KIR3DL1 KIR3DL2 KIR3DL3 KL KLC3 KLF14 KLF2 KLF4 KLHDC7B KLK1 KLK12 KLK15 KLK2 KLK3 KLK9 KPNA5 KRABD2 KREMEN1 KRT25 KRT7 KRTAP10-8 KRTDAP KXD1 KYAT3 L1TD1 LAIR1 LAIR2 LAMB1 LAMTOR4 LBX1 LEF1 LHX1 LHX6 LHX8 LHX9 LILRA1 LILRA2 LILRA4 LILRA5 LILRB1 LILRB2 LILRB4 LILRB5 LIMS2 LMTK1 LMX1A LRAT LRBA LRRC34 LRRC3B LSM8 LSR LTB4R LTBP2 LTBP4 LVRN LYPD4 MAB21L2 MAEA MAG MAGEL2 MAL MAP1LC3B2 MARVELD3 MATK MATN4 MBP MCF2L MCTS2 MDFI MDM4 MECOM MED16 MEFV MEOX2 MIB2 MICA MICALL2 MISP MKRN3 MKX MLNR MMEL1 MN1 MOB3A MRM3 MRPL48 MRTO4 MT1G MT1H MYF6 MYO15B MYO1F MYT1 NACA2 NADK NAPSA NCR1 NDUFAF1 NEFL NEU4 NFATC1 NHP2 NIBAN3 NKPD1 NKX2-1 NKX2-6 NKX3-2 NKX6-1 NKX6-2 NLRP11 NLRP12 NLRP4 NLRP5 NLRP7 NMRK2 NOC2L NODAL NOTCH1 NOTO NPHS1 NPM2 NPTX2 NR2E1 NR3C1 NR4A2 NR5A1 NR5A2 NRN1 NRTN NSD1 NSMCE1 NUP214 NWD1 NXNL1 NXNL2 OBP2B OBSL1 OLIG3 ONECUT2 OR1I1 OR1M1 OR2Z1 OR6B2 OR7G1 OR7G2 ORM2 OSCAR OSGIN1 OSR2 OTP OTX1 OTX2 OVOL1 OXCT2 OXTR PAX6 PAX8 PAX9 PCBP3 PCDHA10 PCDHA12 PCDHA13 PCDHA3 PCDHA5 PCDHA6 PCDHA8 PCDHA9 PCDHB10 PCDHB16 PCDHB3 PCDHB6 PCDHGA10 PCDHGA11 PCDHGA12 PCDHGA5 PCDHGA6 PCDHGA7 PCDHGA8 PCDHGA9 PCDHGB2 PCDHGB3 PCDHGB4 PCDHGB5 PCDHGB6 PCDHGB7 PCNT PCP2 PCSK4 PDE4C PDGFA PDPK1 PDPN PDX1 PEPD PFN3 PHF19 PHOX2A PHOX2B PIP5KL1 PISD PITPNA PITX2 PLAAT1 PLD6 PLEC PLEKHA2 PLEKHG5 PLIN4 PLK5 PLVAP PLXNB1 POLH POLR2E POM121L2 POU4F2 PPP1R3G PRAME PRAP1 PRDM13 PRDM14 PRDM6 PRELID3B PRKAR1B PROB1 PROCA1 PRODH2 PROP1 PRPF31 PRPH PRR15 PRR18 PRR22 PRR5 PRRG2 PRSS16 PRSS27 PRTN3 PRX PSD PSMG3 PTPRE PTX4 RAB34 RAD51C RADIL RAE1 RASGEF1C RASL10A RASL12 RBFOX3 RBM20 RBM46 RBMXL1 RBPJL RCAN3 RCN1 RELB REXO1 RFPL2 RFPL4A RFX4 RGS12 RGS14 RGS20 RIMKLB RIPK4 RIPPLY3 RNF224 RNH1 RPP25 RPS13 RPS24 RPS7 RPS9 RRP1 RSL1D1 RSPH9 RTKN RUNX3 RUSC1 S100A13 S1PR4 SACK1C SACK1F SACK1H SALL3 SATB2 SCT SEC14L5 SEMA4C SENP7 SEPTIN1 SEPTIN10 SEPTIN9 SERF2 SERPINB9 SFMBT2 SHANK1 SHISA3 SHISA8 SHOX2 SIGLEC10 SIGLEC11 SIGLEC12 SIGLEC16 SIGLEC6 SIGLEC7 SIGLEC9 SIM1 SIX1 SIX6 SKOR1 SKOR2 SLC15A3 SLC16A11 SLC16A8 SLC18A3 SLC1A1 SLC25A25 SLC29A2 SLC2A4RG SLC34A1 SLC34A3 SLC35G2 SLC38A10 SLC6A12 SLC6A13 SLC6A16 SLC6A5 SLCO4A1 SLFN12 SMC5 SOWAHC SOX10 SOX17 SP8 SPAG6 SPMIP6 SPON2 SPRTN SPTBN4 SQSTM1 SRCIN1 STK3 STXBP2 SULT2A1 TAC1 TACR2 TACSTD2 TAL1 TARS1 TAS1R3 TBC1D32 TBC1D9B TBR1 TBX15 TBX18 TBX2 TBX20 TBX4 TBXT TCF7L2 TEKT4 TENM3 TESMIN TEX14 TFAP2A TFAP2C TFAP2E TFPT TGFBR3L THBD TIGD3 TJP3 TLE2 TLE5 TLE6 TLX3 TM4SF19 TMC4 TMEM176A TMEM176B TMEM184A TMEM200B TMEM204 TNFRSF17 TNFSF14 TOLLIP TOR4A TPSD1 TPSG1 TRH TRIL TRIML1 TRIP13 TRPM2 TSACC TSSK6 TTC12 TTC34 TTLL10 TTYH2 TUBGCP6 TWIST1 TXNRD1 UAP1L1 UBC UCN ULBP1 UPK1A USP30 USP44 UTP25 UTS2R VAV1 VAX1 VMO1 VPS28 VPS37B VSTM1 VSX1 VSX2 WDR24 WDR81 WDR89 WDR90 WDR97 WHR1 WIPI2 WNK4 WNT16 WNT3 WNT5A WT1 ZACN ZAR1 ZDBF2 ZFAND2A ZFP41 ZFP64 ZIC1 ZIC2 ZIC4 ZIC5 ZNF273 ZNF276 ZNF317 ZNF320 ZNF438 ZNF461 ZNF556 ZNF560 ZNF562 ZNF566 ZNF57 ZNF570 ZNF572 ZNF605 ZNF695 ZNF77 ZNF844 ZPBP2 ZSCAN10 ZSCAN18
Column: vdae023_suppl_supplementary_table_s3.xlsx-Top_1000_Genes_By_JSD-DIPG-733

Paper: PMC10926944 (part 4 of 10)
